Paper: PMC11373733 (part 2 of 4)
Source: Rummagene, which extracts columns of genes from supplementary tables. Genes are given as human symbols even where the study used another organism, and not in the table's order.

Column: ABR-13-34_Suppl1.pdf-93-STS
Genes (38): AASDH ABRAXAS1 BFSP1 C3orf70 CA3 CIDEC CLIC4 CRHR2 ESYT3 FAM168B FBXL2 FGFR2 FOS FUT9 FZD7 HOXC5 HPN LRP2BP LVRN MAPDA PABPC4 PARD6G PARP16 PKDREJ PORCN PRICKLE4 RAB4A RBM4B RRAD SRSF8 SYTL4 TMSB15B TRERF1 TRIM6 TUSC3 UVRAG YJU2B ZNF404

Column: ABR-13-34_Suppl1.pdf-94-LINC02035
Genes (41): ACADVL ACAP1 ACTR1B AKNA ALG10B CALD1 CCDC141 COL6A1 CRAT CWH43 DYNC1LI2 FGD4 FRMD1 GAS1 IFT38 IMPG2 MAF1 MCF2L MED7 MYO18A NBPF11 NINL NOS3 NRK NUDT3 PABPC4L PGAM2 PHYKPL POU2F2 QKI RIMKLA RPL13A RPL34 SHC4 SOX21 TDRD3 TEAD2 TMEM94 TPPP USP22 ZNF444

Column: ABR-13-34_Suppl1.pdf-95-LOC100130
Genes (37): BMPR1B C21orf91 CCBE1 CD320 CHMP3 CLGN CSRNP1 FABP3 FAM216A GABPA GAPT INTS3 KLRK1 LRRC3 MYH7B P2RY1 PDE10A PGBD4 PHKA1 PPP3CC RAB33B REP15 RPS9 RUFY1 RYK SLC25A53 THBS3 TMEM42 TRHDE TXNDC16 UBE3B VPS4A ZNF268 ZNF334 ZNF496 ZNF605 ZSCAN2

Column: ABR-13-34_Suppl1.pdf-96-TRND
Genes (37): ABCA5 ALDH1L2 ALOX12 BAD BAHD1 CCDC13 CRADD CTNNAL1 ELAVL4 FAM53B FAM86B1 FCGR2B GNB5 GOLGA8A GPT HPD JMJD1C NPTX2 OCEL1 PGPEP1 PRRT3 RDX RPL26 SDC3 SENP6 SLC26A11 SLC29A4 SP2 SPRY1 TIGD7 TIMP2 TMEM170A TOB2 TRIM45 ZBTB8A ZNF529 ZNF790

Column: ABR-13-34_Suppl1.pdf-97-LRRK2
Genes (37): ACAD8 ADAM22 ADAMTSL2 ARHGAP44 AVPR1A BACE1 CAMKK2 CAPN9 CATSPERE CDH5 CDKL2 CLTRN DOCK11 ERC1 EYA1 FAM20A FIBIN IRF2BP1 MRPL54 NBPF26 NOSTRIN NUPR2 OSBPL5 PRR4 RABGAP1 RAMP1 RAPGEF2 RFNG SETDB2 TBX2 TMEM150A TMEM50B UPK3BL1 USP4 VCL ZNF229 ZNF608

Column: ABR-13-34_Suppl1.pdf-98-WHAMMP
Genes (34): AQP7 ATXN1L B3GNT9 DENND4C DUSP1 EDARADD FAM163A FBXO30 GYG1 HOXC4 IGFALS IKBKB IPCEF1 KCNMB4 LMTK1 MBOAT4 MBP MED13L MED28 MT-CO1 OGFOD3 PER2 PNOC PTX3 RAB3IL1 RASGRF1 SLC5A4 SNN TBC1D22A TCTA VPS26B WASHC3 WFDC1 ZNF225

Column: ABR-13-34_Suppl1.pdf-99-KAZALD1
Genes (35): ABCG1 ATG16L2 C11orf96 CCL13 CCS CLASP2 COMMD6 CXXC1 DCBLD2 DEF8 DENND6A DNAH10 ELAC1 HDHD2 ITSN1 NACA NGF OBSCN PDLIM7 RARRES2 RASD2 RIMBP3 RNF166 RPS14 SLC9A4 SMIM1 SMPX TBC1D13 TIE1 TMEM222 UBE2D4 ZKSCAN8 ZNF208 ZNF396 ZNF397

Column: ABR-13-34_Suppl1.pdf-100-TSPAN5
Genes (33): BBS10 CCDC3 CLN8 DLGAP3 DRC8 EAPP EFHC1 ETNK2 FBXL3 FMO1 IFT122 KLHL15 KLKB1 LTK METRN MS4A1 NAXD NPIPA2 P2RY8 PCDH18 PCDH7 PHF12 PTHLH PXN RALGAPA1 SH3RF3 SLC2A10 SUCLG2 TMC3 TMEM204 TPH1 ZNF23 ZNF319

Column: ABR-13-34_Suppl1.pdf-101-VWF
Genes (31): ADCY9 ADPRH CADM4 CD40LG CHD6 CNKSR3 CSTF2T DDX42 EXD3 FAM177B FAM229A HEG1 KCNJ8 KIAA0753 KLC1 MAP7D1 MID1IP1 P3H3 RAB23 RPP14 RPS4X SAMD11 SPG7 STAP1 STK40 TATDN3 TMEM259 TUBB6 UBTF WASHC2C ZNRF1

Column: ABR-13-34_Suppl1.pdf-102-RSBN1
Genes (33): ACVRL1 ADRA2C AHNAK2 ANGEL1 ARID5B BCL7C BRF2 CCDC181 EOLA1 FBXO10 KCNC4 KLHL29 MCTP1 MYL6 OFD1 PACSIN3 PATZ1 PPP1R21 PREPL RANGRF RARA RPL17 SEPTIN1 SULT4A1 SUSD2 TAC3 TCEANC2 ZAP70 ZFYVE28 ZNF17 ZNF329 ZNF350 ZNF524

Column: ABR-13-34_Suppl1.pdf-103-RYR1
Genes (31): B4GALNT1 CABIN1 CAST CNTLN CSF1 DMWD DUSP15 EDNRA FAM204A FGFBP3 GATA5 GEMIN8 GPR62 HACL2 LRRC34 MIGA2 MLH1 NKTR OPRL1 PAQR6 PCCA PPFIBP1 PROS1 SBF2 SEPTIN9 SKI TOMM7 TSC22D1 VSIG2 ZNF256 ZNF624

Column: ABR-13-34_Suppl1.pdf-104-SEMA3A
Genes (34): ATG2B CARD8 CFAP126 DIP2A DPH1 EPC2 FBXL16 FCRLA GLTP HDAC11 HOXD1 KIF1C LETM2 MAML3 MARCHF9 MICOS13 MLLT10 NDRG1 NES NNAT PLCZ1 PWWP3A RHD RNF10 RSPH4A SNX9 SPDYE10 SPDYE18 THAP8 ZFP14 ZFP36 ZNF140 ZNF354B ZNF836

Column: ABR-13-34_Suppl1.pdf-105-LOC112268
Genes (37): APOBEC3F B3GALNT1 BAZ2B CEP120 COQ7 DBN1 DDO DDX5 DYNLT5 FAM124B FIG4 GIMAP4 GLCCI1 HSF2 IL1R1 KCNJ16 KHDRBS3 MED12L N4BP3 PCOLCE PHACTR1 PHAX PIP4K2B PRH1 RBMS1 RHOBTB3 SCNN1G SF3A1 STXBP4 STXBP6 TNFSF14 TYW3 WDR83 ZBED11 ZBTB7A ZDHHC2 ZNF564

Column: ABR-13-34_Suppl1.pdf-106-LPIN1
Genes (37): AJM1 ARAF ASH1L CBLIF CD1D CRIM1 DUSP3 EFCAB13 ELL2 FAM162A FAM20B FCRL1 GRAMD2B GSTM1 HS6ST2 KATNAL1 LRRC8C MACROD2 MAGI1 MCAM MLF1 NLRP1 NPIPA3 PACSIN2 PAX5 PCDHGB1 PLCG2 PNMA3 RIOK2 RPS25 SELENOO SHANK1 TNRC6B WWC3 ZFX ZMAT5 ZNF251

Column: ABR-13-34_Suppl1.pdf-107-CKM
Genes (35): AKAP19 ANG BICRAL CCDC85B CDKN1B CYB5D1 DMTN ESS2 EYA2 FOXJ3 GORASP1 HS1BP3 KIDINS220 KLHDC9 MAP7D2 MARK1 MED16 MKX MLLT3 MPC1 NR1D1 OLFML2A POLR2J2 POU2AF3 RASL11B RNF144B RPL9 SAFB2 SEMA3C STING1 TMEM98 TRIM61 TRPV3 USP36 ZSWIM6

Column: ABR-13-34_Suppl1.pdf-108-LOC102724
Genes (40): AADAT ARGLU1 ARHGEF17 BTK CMC4 CRYL1 DENND5A EGR3 EMID1 FAM53C FAM89B FBXL14 FES HHIPL1 HPS1 KDM8 LDHD LIPE MATN1 MED29 MIMS2 NDFIP1 NFATC3 NR4A2 PDGFC PDLIM2 PRIMPOL PVRIG QTMAN REXO2 RGL1 SLC7A2 SNX25 SPATA18 SYCP2L TBC1D10C TLE1 TSC22D2 ZMYM3 ZNF865

Column: ABR-13-34_Suppl1.pdf-109-PPP1CB
Genes (35): AKAP8L ANAPC13 BRD10 CD37 CNN3 CPNE4 DCAKD FCHSD2 FHIP2A FLOT2 GPR108 GRAPL ICE2 KCTD11 METTL25 MTMR8 MTMR9 NCKAP5L NMNAT2 PHYH POLR2M PTEN RAB11FIP3 SH3D19 SLC24A1 SMIM19 SPPL2B SYTL2 TERF2 TUBA1A TUT4 UBA5 UNC119B ZC2HC1A ZNF346

Column: ABR-13-34_Suppl1.pdf-110-KMT2E
Genes (36): ACTC1 AKT2 ALCAM ANGPTL2 C2orf76 CFLAR CRYBB1 CSF1R DIS3L DPP8 DXO ECE1 FBXL12 FCRL6 HSPG2 MRFAP1L1 MSANTD4 MUL1 PTPRN RIBC1 RPS3A S1PR4 SIGLEC8 SIN3A SLC16A4 SLC46A1 SPATC1L SRRD STUB1 TAB2 TLN2 TUBB2B VWCE WDFY3 YLPM1 ZNF691

Column: ABR-13-34_Suppl1.pdf-111-FAM43A
Genes (36): ARHGAP23 ATP11C BEND7 C5orf63 CCNY CHCHD10 EGR2 FBXO32 GPR173 HPGD IFT57 JMJD8 KIF13A KNDC1 LDLRAD2 LENG9 LPAR6 LUC7L3 MAP3K6 MARCHF7 MIPOL1 MNT PARVG PRSS53 PTCD2 RAB3GAP1 RILP SDCCAG8 SLAIN2 STBD1 TMC8 TNFRSF13B TRADD ZBTB18 ZNF142 ZNF585A

Column: ABR-13-34_Suppl1.pdf-112-SLC7A8
Genes (33): ACKR4 ARHGAP17 ARMH1 AXL BMP4 BOK CCDC25 CES4A FGD2 GPR63 IL10RA IL18R1 ITGB1BP2 KMT2A LMBR1L MRFAP1 MT-ND4 NNT OGFRL1 PNMA6A PXDC1 RAB41 SLC66A2 SPESP1 SSTR1 TAF9B TEX52 TSC1 TTC12 UCK1 WDR45 ZNF502 ZNF764

Column: ABR-13-34_Suppl1.pdf-113-BNIP2
Genes (41): ACAD10 AHI1 ALDH3A2 AOPEP AP1M1 BABAM2 BCO2 CCDC170 CCL11 CLEC17A COL2A1 DBH DNAL4 DOP1A EPDR1 EXD2 FAM168A FAM78B FAM8A1 GARIN1A GRHPR KITLG MAP3K10 NEFH NOPCHAP1 NSUN6 OSBPL7 PFN2 PHACTR3 PLTP RMND5B RPTOR SAMD4A SETD2 SIGLEC16 SNAP29 SPRY3 SVBP TBC1D15 UBXN1 ZBED5

Column: ABR-13-34_Suppl1.pdf-114-LOC107985
Genes (36): ACADS ACSM1 AGAP4 ARIH2 BTBD2 C2CD4C CCR2 CLMB ENPP5 FIS1 GOLGA6L1 GPR55 GZMK IFT46 IFT74 KIF7 LRRC32 NBPF8 NDUFAF1 NEUROD1 NFU1 PLEKHG4B PNPLA4 PSCA RAB36 RUFY2 SMIM35 TAOK2 TMEM18 TMEM219 TMEM43 TRAPPC13 ZKSCAN4 ZMYND12 ZNF566 ZNF684

Column: ABR-13-34_Suppl1.pdf-115-YTHDC1
Genes (34): AFF4 APBB2 APOBEC3D ATP7A BAIAP3 BMAL1 CYP2C8 DRP2 EFNB3 ESPNL FMO4 GARRE1 HOXA5 KCNA3 LAMA4 LPL LRRN1 MTCL1 PPOX PRKAB2 PRMT7 PTPN14 RAB12 RCHY1 RNF214 ROBO1 SPAG7 SPATA7 SPTBN1 TARP TCF12 TRPC4 ZNF571 ZYG11B

Column: ABR-13-34_Suppl1.pdf-116-ZC3H7A
Genes (33): ANXA10 ARHGEF18 BRD3OS C3 CAV2 EIF4EBP2 FSIP2 GDI1 HIF1AN HSD17B8 HSFX3 ING3 ISM1 JUNB KHDC1 LGALS12 LTN1 MEIS3 METTL16 MUCL3 MYO5A PIP4K2A PRAF2 RASA1 RBP1 RFX6 RHBDD1 RHOQ SYT5 USP47 VSIG1 ZCRB1 ZNF331

Column: ABR-13-34_Suppl1.pdf-117-SMOC1
Genes (34): AK1 AMFR BRD2 C11orf91 C2CD4B C4orf51 CAMKK1 CHRNA3 CYB5A CYSLTR2 CYTH3 FAM131A FGF18 FOXO3 GCNT2 KIZ MAGED2 MYL4 NME3 NOG NOTCH4 PLA2G12A PLEKHG3 RAB34 SLC6A17 SPACA6 SPIRE1 TRIM47 USF3 YTHDC2 ZBTB38 ZFP36L1 ZNF449 ZNF689

Column: ABR-13-34_Suppl1.pdf-118-POMT1
Genes (38): AHCYL1 ARHGAP22 ARL2 ARNT AVIL C1orf216 C2orf42 COL9A3 CPNE8 CWF19L2 CXXC4 CXorf65 CYB5R5 FAHD2A GAB2 GPN2 IKZF1 KCTD10 LRSAM1 METAP1D MOSMO MRI1 MTNAP1 MYBL1 NFATC2 NIPAL2 NPTN PARP3 PPP3CA PSAPL1 RPS28 SCGB2A1 SLC4A8 SMTNL2 SYN3 TLR7 TREX2 ZNF75A

Column: ABR-13-34_Suppl1.pdf-119-SMIM8
Genes (39): ABCA2 ABI2 AGL ANKRD37 ASPG BTLA CBS CCN1 COL16A1 CSNK2A2 EDA2R EGFR FEM1C FLT4 FRG1 HLA-DOB KDM4C LGALS9B LRP1 LZTR1 MKNK1 MMP17 MT1F MXRA8 NRSN2 NUBPL PCSK1N RNF125 RPS6 SLC51B SMIM7 TPCN1 TPCN2 TRAK2 VAMP5 WDR83OS WIZ ZNF222 ZNF785

Column: ABR-13-34_Suppl1.pdf-120-TPT1
Genes (38): ACOX3 ANGPTL6 ARHGAP33 ARID5A BTBD7 CD48 CEP15 CFAP69 CREBBP D2HGDH DCAF6 DHX58 EHBP1 ELK3 FBXL4 GJC1 GLYR1 GNPTG GRAMD1B HTRA3 INPP5F ISOC1 KALRN NSUN7 PLEKHM2 RASGRP4 SETD3 SF1 SMAD5 SYT16 TEAD1 TNFRSF8 UBE2E2 UCHL1 VPREB3 XG ZNF391 ZSCAN4

Column: ABR-13-34_Suppl1.pdf-121-TBC1D1
Genes (35): ANKRD12 ASCC1 BIN1 CD209 CHMP7 CHRFAM7A COL6A6 COQ8B CPA2 CYP4F12 CYTL1 FCGRT GDF11 IL15 KCNN2 LRRC37B LUC7L MAN1A1 MORN3 NAB2 NBDY NDUFA11 NFYB OXR1 PIM1 PLCB1 POFUT2 PTGES3L SERPINI1 SPEF2 TBC1D2B TEPSIN TMCC3 TSPAN10 VGLL3

Column: ABR-13-34_Suppl1.pdf-122-CTXN1
Genes (37): ALX3 ANKDD1B ANKRD13A ANKRD16 AQP5 ATP5F1D BCL9L BTAF1 C1QTNF1 CHST14 CRPPA DCANP1 DHRS3 DNAI4 DYRK1A EEPD1 ELF2 FAM234A FNDC4 HNRNPA0 INPP4A KBTBD4 KCNAB3 KLHL9 MCEE MRAP2 NAV1 NBPF3 NEURL1 PDZD9 RGS2 SEC63 SLCO1C1 TENM4 VPS28 ZFAT ZNF573

Column: ABR-13-34_Suppl1.pdf-123-LOC105372
Genes (36): ADCY1 ADSS1 ANKRD50 ARL17B CAPN7 CCDC184 CCR7 CLIP1 CNOT6L ESYT1 FECH FKBP7 FXR2 GCNA GDPD3 GIT2 H1-10 KLHL5 LYRM1 NALCN PDGFRL PTPRCAP RAF1 RASD1 SLC25A46 SLC5A5 SRRM3 SURF1 SYN1 TCL1A TEAD3 TEKTIP1 TENM3 TMBIM4 TUBB2A USP16

Column: ABR-13-34_Suppl1.pdf-124-ALDH1A1
Genes (37): ALDH3A1 AMOT APC ARMC5 BICD2 BLVRA C8orf58 CHST12 DISC1 DISP2 DMAC1 GLYATL1 HBA1 ISLR KIAA1143 LGALS9C MAGI3 PCBP2 PCGF5 PDE4DIP PEX6 PLEKHA3 POGLUT3 PPWD1 PWWP3B RGS4 RMP64 RPS12 SIAH1 SNTB1 SUGP2 SWAP70 TES ZACN ZDHHC8 ZNF221 ZNF579

Column: ABR-13-34_Suppl1.pdf-125-LOC107986
Genes (39): COPRS CRAMP1 DDX19B FLII GEM GIGYF1 HADHA HBA2 IPO13 KANSL1L KLHL20 MAPK3 MBD3 MIA3 MORC3 NDUFB8 NEO1 NR4A1 PCSK1 PI4KB PLEKHB1 PNPLA2 PPFIA4 PPP2R5B PRKG2 RAD17 RDH12 RELL1 RFX1 RNF216 SAV1 SLC28A2 SLC5A9 SLC9A3 STARD5 TRIM44 ZMAT2 ZNF75D ZNF827

Column: ABR-13-34_Suppl1.pdf-126-PLCB2
Genes (35): ACER2 ACTR1A ANKFY1 ANKS3 ATP1A3 BTN3A3 CD19 CR2 DPYSL2 ENPP4 EPB41L3 FGFR1OP2 FMC1 GXYLT2 MRPL34 NEBL NRP2 PCLO PLCH2 PPP2R5A PRMT9 RBM33 SCN5A SGMS1 SRRM1 STRIP1 SWSAP1 TENT5C TMPRSS5 TP53INP2 UGCG VPS26C WDR97 ZNF780B ZNF852

Column: ABR-13-34_Suppl1.pdf-127-LOC105374
Genes (36): ABAT ADAM28 AKAP13 ALG13 ANXA9 APLF ARRDC2 BTBD3 C2CD2 CCDC61 CEP162 CLDND1 CST7 DAB2 DNAL1 ECH1 FZD3 GLIS2 GPR15 GPRASP3 HOMER3 MAP4K3 NBPF10 NDUFB7 P2RX7 PCM1 PIK3CA RAD52 RSU1 SLC13A4 TCN2 UROS WDR20 ZFHX3 ZNF18 ZNF419

Column: ABR-13-34_Suppl1.pdf-128-LOC105370
Genes (34): AP2A2 AP2M1 ARFGAP3 C19orf73 CARD11 CTSH CXCL13 DENND1A DGCR6 DNAJB14 DNASE1L2 GFAP GTF2H2 HTATSF1 IL12RB1 ITGAL ITGB5 JAG1 JAGN1 LILRB2 LOXL1 MDH1 MRPL10 MTMR4 MZT2A NHERF1 PCNT PI4K2A RAB5A RAPGEF5 RDH13 RNF111 SLC39A3 TSPEAR

Column: ABR-13-34_Suppl1.pdf-129-NSFP1
Genes (39): ALKBH2 APPL2 CCDC6 CDYL CLK2 DGAT2 DTWD2 EDEM1 ELFN2 FADS1 FKBP1B GDAP1 GPR39 GSR GZF1 HECW1 HGD IPO11 KCNC3 LIPH MAP6D1 MED25 METRNL MFHAS1 MLST8 MME MTRFR PADI2 PLEKHG1 RANBP9 RNF181 RNF207 SGPP1 SLC6A20 SLC7A9 TMEM164 TNFRSF25 TOM1 VRK3

Column: ABR-13-34_Suppl1.pdf-130-RND1
Genes (32): ADAMTS6 ADGRG7 ARHGAP26 ARHGEF11 BLMH COMMD8 CYTH2 DMKN ESRP2 FHOD1 FIP1L1 FOXA1 GAL3ST4 GJB1 GLB1L MTRR OR51E1 PANK2 PIP5K1B PRP4K PTK2 RARS2 RB1CC1 RPA1 SORL1 TAGLN2 TFCP2 TMEM253 TNIK UBE2L3 UNC13D ZNF644

Column: ABR-13-34_Suppl1.pdf-131-INPP1
Genes (31): ACOT8 ADGRG1 BCAN CHD1 COQ3 DDX46 DQX1 FAM241B FUT8 GEMIN5 GNS HS3ST2 IMMT INSR LIPT2 LPIN2 LPIN3 MRPL24 NUTM2G PCDHB2 PPP2R1A SCAF11 SLC44A4 SPRYD7 SRR THOC1 TIMM29 VPS29 ZCCHC4 ZFYVE27 ZNF215

Column: ABR-13-34_Suppl1.pdf-132-LYSMD2
Genes (40): AGR3 ANKRD13D ANKRD54 ASXL1 BEND3 BRPF1 C3orf52 CPSF1 EHMT1 GFER GGTLC2 GUK1 HECW2 IMP3 ING1 KANSL2 KIFC2 LGALS4 MRPL39 MRPL55 NDUFA7 NFKBIZ NFRKB NUP214 PGAP3 PLEKHH1 PSMD9 PTK6 R3HCC1L REPIN1 RUNDC1 SHPK SNX7 TLDC2 TMCC1 TNFAIP2 TSEN2 VSIG10 ZFAND2A ZNF326

Column: ABR-13-34_Suppl1.pdf-133-MYRFL
Genes (33): APOE ATF6B ATP5MC1 CDC26 CNDP2 CNOT1 COL1A1 DNAJC1 EIF3C FBXO16 GPS1 GSDME HSD17B12 IL2RG KCNK1 KLHL31 KLK10 LGALS2 LRRC26 MCM3AP MFSD2B MRPS33 PLBD2 PRELID2 RECQL SIGLEC15 SLC26A2 SPAG4 SRMS SSR4 TYSND1 ZDHHC18 ZNF286A

Column: ABR-13-34_Suppl1.pdf-134-COQ4
Genes (38): ARL4A ARMCX5 C11orf42 C6orf136 CDK8 CLINT1 CMPK1 DHTKD1 FOLH1 GRID2IP HS3ST3B1 KIAA1549L KLHDC10 LAMC3 MAEA MST1R NDUFS3 OR2A4 PARG PATJ PDHX POLR2B PROSER3 PRPF38B PTRH1 RAB39A RMND1 RPUSD3 SERPINB1 SNX13 STAG2 TAF15 TMC4 TRMT61B UBE2M WDR70 YBX1 ZNF576

Column: ABR-13-34_Suppl1.pdf-135-LOC105379
Genes (31): ACOT13 ADAMTS7 AGBL2 AQP11 BCO1 BLOC1S4 EXOC4 FCN3 FERRY3 FOXA2 GOSR2 KLHL23 LIMS4 LOX NDUFB9 PEMT PHOSPHO2 PODXL2 PRSS21 RCBTB1 RPS6KL1 SFT2D3 SLA SLC45A4 STC1 TAF6L TGM2 ZFP62 ZNF432 ZNF800 ZSCAN5A

Column: ABR-13-34_Suppl1.pdf-136-SLC44A3
Genes (39): ABCC3 ADGRG5 AGTPBP1 ANKRD61 AP2A1 ATP5MC3 BCL7A CANT1 CKMT1A CRYZ CSK ECPAS ENOSF1 FASN GPAA1 HSD17B11 IL20RA KICS2 MCM9 MTOR MVP NCOA3 PCDHB9 PDSS2 PLGRKT PPIC PRKCG PRR13 RMND5A RUFY4 SH2D4A SMAD6 SPATA21 TBCB THBS2 TNFSF13B XKR9 ZBTB11 ZBTB6

Column: ABR-13-34_Suppl1.pdf-137-TMEM63B
Genes (33): AKAP9 ARK2N C2orf72 CCDC71L CLBA1 CLSTN1 DAGLA EFHD2 ELMO3 EMC9 FBXW10B GALNT2 LIG4 MARCHF5 NEU1 OCIAD2 RASEF RNF4 SARNP SDCBP2 SLC25A51 SRSF6 SUPV3L1 TM7SF3 TMEM14A TMEM92 TMIGD3 UBE2I UBE2R2 USO1 VARS2 WASHC4 ZNF233

Column: ABR-13-34_Suppl1.pdf-138-PTGES
Genes (41): ACTL10 AIFM1 ANXA5 BAG6 BCL3 BET1L C5AR1 CENPV CLCN3 CSF3R DLG3 DNAH17 DNAJC21 DOT1L EDF1 FBXO34 GGPS1 GLT1D1 GRK6 HINT1 HSPA13 NBEAL2 OARD1 PARP2 PPP1CC RIPK4 RPS19 RTL10 SEL1L3 SH3RF1 SKAP2 SLC39A14 SMARCAL1 SUCNR1 TAMM41 TLR8 TMTC3 TRA2A UFC1 ZNF202 ZNF296

Column: ABR-13-34_Suppl1.pdf-139-FAM177A1
Genes (39): ASXL2 CCDC74A CD24 CNOT7 COX8A DHRS2 EIF3CL FPR1 FRAS1 FZD2 GBP3 GCSH HDHD5 LITAF LMBR1 LSM1 MCRIP2 MRPS21 NDUFAF5 PPA2 RNF220 RPL36A SAMD9 SDF4 SEMA4B SLC17A5 SLC25A14 SLC35D2 SNX16 SPIRE2 TMEM135 TMEM14B TSPAN8 TTC32 UBA3 UBE2L6 USP18 WIPI1 ZNHIT6

Column: ABR-13-34_Suppl1.pdf-140-TP53I3
Genes (33): AQR C19orf53 C1orf116 CEP41 CHKA CTU1 ENDOG FOXC1 FOXH1 GSDMD KATNBL1 KIF16B LCMT1 LRRCC1 LYPD3 MAP2K3 MIS12 MOB3B NEU3 PEX11B PPM1B PTPRF RAP2B RREB1 SLC34A2 SNAP23 SPDYE5 SYNE4 SZRD1 VCAN VPS35 VPS9D1 ZNF746

Column: ABR-13-34_Suppl1.pdf-141-SDHB
Genes (36): ACAA2 ANKRD52 ATG101 CKMT1B CRACD DEFB1 DNASE1 DUSP14 FZD5 GRK2 HACD3 HEXA IL10RB IRGQ KEAP1 KRTCAP2 LAMP5 NOS2 NOSIP PDX1 PIGX PSMF1 RBM18 RPS7 SLC18B1 SNAI1 SNRNP27 SPCS1 THOC7 TOE1 TRIP6 TXNL4A ZFYVE26 ZNF786 ZNF787 ZNRD2

Column: ABR-13-34_Suppl1.pdf-142-ARHGAP27
Genes (38): ARHGEF19 ARL4C BANP BCL2L15 BTBD16 C1orf210 CAMK2N1 CAMSAP1 CCDC126 COG3 COMTD1 EEIG2 ELF4 HNF1B HNRNPLL ICOS IGSF8 IYD MFSD1 MMP15 MRPS11 NAPG NMB OPLAH PPP1R16A RGPD4 RHOG RPL35 SHLD2 SLC2A8 SMN2 SUMO2 TNRC18 UBR2 WSB2 ZFP91 ZNF687 ZNHIT1

Column: ABR-13-34_Suppl1.pdf-143-QPRT
Genes (38): AIFM3 BPGM CCAR2 CCNO CPPED1 CRKL CYP26B1 DARS1 DFFB DMC1 ELK4 EMILIN2 ESPN FJX1 FRMD7 GFUS GNB1 GNE HSD17B2 IL18BP IRF1 KCTD3 KRT86 LEMD2 M1AP MBD2 POLR3B PRPF3 RPSA2 SAR1A SH3BP4 SLC39A5 TRMT2B U2SURP UTS2 ZNF184 ZNF260 ZNF623

Column: ABR-13-34_Suppl1.pdf-144-KPNA6
Genes (40): ACP3 ATG5 ATP6V1G1 BICDL2 BSCL2 CABLES1 CCL24 CDK19 CFAP73 CMTM2 COX5A CTCF DCDC2 DUS2 EXT2 FBXO41 FNDC1 GRB2 INO80C INO80D MNAT1 MOGS MPZL2 NIPAL1 OVOL2 POLR2C RGS19 RHBDD2 RNF128 RNF169 RRM2B SCYL3 SLC1A3 SLC6A12 SMARCD2 SOAT1 SPINK1 SPSB2 TCFL5 TNFRSF10C

Column: ABR-13-34_Suppl1.pdf-145-SIPA1L1
Genes (35): ABCB6 AP1G1 AP4M1 BDNF CASP7 CCNYL1 CLN3 CNEP1R1 CYP2J2 DENND10 DGKI FAR2 FUT2 GALNT5 HAUS3 HLA-G KCTD13 LEF1 LRRC15 METTL15 NDUFS2 NQO2 PRPF6 RAB43 RAP1B RFXANK RNF20 SENP2 SLX1A STX1A TMEM52 ZNF117 ZNF408 ZNF841 ZSCAN29

Column: ABR-13-34_Suppl1.pdf-146-ORC4
Genes (38): AACS ABCC4 ALDH3B1 CARD9 CARS2 CDC42 CFAP20 CORO7 CYB561 DNAJC11 HLA-DQB1 HOXA6 IDH3B ITPRIPL1 MTIF2 NUDT19 P4HA3 PHOSPHO2 PIWIL4 PMPCB PRDX3 PRKCSH PYM1 RAB11FIP4 RIPK3 RPS2 SAMD12 SFXN3 SGPP2 SLC30A5 SPRED3 SYT12 TMEM234 TRIM21 USP7 ZDHHC20 ZFR ZNF280C

Column: ABR-13-34_Suppl1.pdf-147-SPDYE2
Genes (41): ACY1 AFG2A ATP5MK BLTP2 BMP8B BPNT2 CASP1 CHCHD7 CLIC3 CYB5R4 DAD1 DDX20 ELF1 ELOVL7 ENTREP3 GALNT14 GRAMD2A HMGN4 KCNE3 KCP LGSN MAPKAPK3 NOMO3 OLFM4 PAK1 PBDC1 PCBP1 PRSS8 QPCT RCL1 RCN3 RPL37 SLC33A2 SMIM31 SPRYD4 STC2 SUMO3 TJP3 TMA7 USF1 XBP1

Column: ABR-13-34_Suppl1.pdf-148-SIPA1L1-AS
Genes (35): ARHGAP32 ATOX1 C10orf88 C16orf46 CDC42BPG CNTNAP2 CTDSPL2 CTR9 CYC1 DYNLRB1 EIF4G2 GLDC GSDMA NDUFC2 NLRC5 P2RX4 POLR2I PPCDC PSMB10 RBMX2 SESN2 SMARCAD1 SMIM22 SPAG17 SRP19 SSH3 THAP1 TMEM238 TOMM22 TRAF3 TWF2 UNC119 YY1 ZC3H11B ZNF185

Column: ABR-13-34_Suppl1.pdf-149-ELL3
Genes (42): ABHD17B AMN C1orf35 CD82 CDH1 CFAP251 COX7A2 DDX28 DOK4 EWSR1 FAM151B FKBP9 FOSL1 FRRS1 GPAT4 GTF3C6 GUCY2C HPCA IGSF9 KLHDC7B LINGO1 MCU METTL21C MFN1 MYO10 OSBPL2 PLCH1 POGLUT2 QSER1 RBM47 RBX1 RHBDF1 RHOC RNF113A SERINC3 SHMT1 SPDYE2B SRP68 TLNRD1 TRIP4 VEPH1 XRCC1

Column: ABR-13-34_Suppl1.pdf-150-LOC105376
Genes (35): AHR ANOS1 ARPC1A AURKAIP1 CBLL1 CCR1 CINP CPNE7 CTPS2 DOHH GPR160 GRB14 GSK3A HNRNPA1 HTRA2 IBTK ICE1 IFIH1 KIF12 KTI12 LRBA NPAS2 POLR2L RGS16 SLF1 SPDYA SPPL2A TAF6 TDRD5 TMEM125 TMEM168 TPP1 TRAPPC8 TTL UQCRHL

Column: ABR-13-34_Suppl1.pdf-151-DNPEP
Genes (40): ABHD13 ACSBG1 APOBEC3A ATAD2B BCCIP CTNND1 CWC22 DECR1 EXO5 FAM227A FNDC10 FOXJ1 JMJD4 MATCAP2 MEFV METTL21A MSRB1 MTMR14 NDUFB6 NET1 OPA1 PAQR3 PPIF RBBP9 RIDA SDHAF3 SEC24C SLC25A37 SLC29A2 SLC29A3 SLC67A1 SNX4 SORT1 SPINK5 STXBP2 TBCC TRMT1 TTF1 UEVLD ZNF81

Column: ABR-13-34_Suppl1.pdf-152-LOC105369
Genes (39): ASAH1 ATP2A1 BACC1 CASP4 CELSR1 CEP170B COMMD3 CYP4F3 DNAAF19 FGFR3 GIT1 LARP1 MAPK8 MICU2 MLXIPL MRPS18B MRPS31 NGDN PPP1R26 PRKX PRPF31 PTPMT1 PTPRH RBBP8NL RC3H2 SDHC SLC35E4 SLC66A1 SNRPD3 STARD3NL STXBP5 TACSTD2 TAF4B TMPRSS4 TSEN15 TSPAN14 TUBGCP4 ZC3H11C ZNF670

Column: ABR-13-34_Suppl1.pdf-153-PROSER2-A
Genes (36): ADNP2 AMD1 APRT C12orf60 CCNB1IP1 CEACAM5 CYSRT1 DHX16 DRAM1 GDPD5 GSDMB H2BC21 HCK IFI35 KLHL35 KRT7 LIMS3 LRATD2 LSM8 NCK1 NCOA2 NEDD8 PANX2 PLEKHS1 PRR14L PTPRJ PTRHD1 RAPH1 RUNX2 SDAD1 SLX1B SPDYE6 SQSTM1 TM4SF20 TMEM144 UBE2V2

Column: ABR-13-34_Suppl1.pdf-154-FKBP11
Genes (40): ACP6 ANKRD36B ARHGEF16 ATP1B1 BDH1 BICD1 C5orf15 CA12 CHAC1 CREG1 DCAF15 EPHX3 F8A1 FRAT2 IFITM3 ITGB6 JPH1 LIPA MALL MED24 MRPL23 NUAK2 NUDT21 NUDT4B PEX1 PHRF1 PPP2R5E RGS1 RHOD RNF121 SNX12 SREBF1 TGFBR1 TMEM53 TRIM40 TVP23B UBXN2B YWHAQ ZC3H3 ZNF7

Column: ABR-13-34_Suppl1.pdf-155-ZNF738
Genes (32): ADGRF1 ALDOA ALG1L2 AP5S1 APOBR C1QTNF12 CAPN15 CD300A CNBD2 DHDH ERBB3 ESRRA FAHD1 FCF1 FH FOXK2 HDAC8 HLA-F KRT23 MBTPS2 MLF2 NUDT8 NUP54 PINX1 PLEK PREB SAMD4B SEPHS2 SOCS1 SPATA24 TMPPE TOMM70

Column: ABR-13-34_Suppl1.pdf-156-MFSD4B
Genes (36): ACTN4 ARPC2 BACH1 BEST1 CA13 CCDC120 CORIN ENOX2 EXOC8 FCSK HDDC3 HES1 HYCC2 JOSD1 MRPS7 NCBP2AS2 NELFA NRDE2 NUDT14 NUP88 ODR4 PUM1 RBM39 RIOK3 SCYL1 SDSL SOWAHC TDP2 TMEM101 TMEM214 TNFSF9 TXNL4B UTP23 XPO7 ZNF3 ZNF664

Column: ABR-13-34_Suppl1.pdf-157-SNORA16A
Genes (37): AFMID ATG2A CHST6 CTTN CYP2W1 DGAT1 DMBT1 DNAAF2 DR1 DUSP16 DYRK2 EML2 EPHB4 EXOC3L1 GALK2 GTF2E2 HFE HYPK ITGA11 LGALS3 MMEL1 MRPL45 MUC20 NCAPD3 PALS2 POC5 PRR16 RAB6D RNF187 SIGLEC7 SLC26A6 SOCS4 SULF2 TMEM87A TMEM9 ZBTB34 ZC3H11A

Column: ABR-13-34_Suppl1.pdf-158-SLC9A8
Genes (38): ABCD1 ALOX5AP APOL6 BUD13 CCDC14 CDS1 CUL7 CYFIP1 DPH5 FCGR3B GEMIN7 GMPPA GTF2H2C HLA-C HRH1 ISY1-RAB43 KLHL17 LGALS8 MFSD11 MRPS9 MTHFD2L PMEL PTPRO RBBP4 RFK RPS6KB2 RPUSD2 S100A8 SH3BGRL3 SLC44A5 SRGAP2B TANK TSGA10 UQCRH YIPF3 ZNF12 ZNF488 ZNF526

Column: ABR-13-34_Suppl1.pdf-159-NDUFC2-K
Genes (42): APEH ATXN2L CABYR CCNB3 CDK2AP1 DPP4 DRC10 DUSP10 EIF3H F2RL1 FAM135A FCHO1 FDXACB1 INTS6 IRF6 KLHL32 LAMP2 LRRC69 LYSET MAP3K2 PICALM PPIL4 PRSS16 RAB2A RFFL RPP25L SDHAF2 SERINC2 SHB SHISA5 SLC37A3 SLC67A2 SLC6A6 SNAPC1 SOD1 SSR2 SULT1E1 TRIM37 TSLIG1 ZNF320 ZNF860 ZNG1A

Column: ABR-13-34_Suppl1.pdf-160-PHPT1
Genes (40): ADAT2 C6orf132 C6orf62 COPE COX15 DDC DNAH2 EMC7 GON7 GPR3 GTF2B HLA-B HNRNPD IL21R ITGA6 KCNQ3 LETM1 LRG1 LRIF1 NHP2 PARP4 PKN2 PLSCR1 POLDIP2 RBAK RMC1 RPAIN SIGLEC10 SLC37A4 SMURF1 STK24 TDRD7 TECR TMEM127 TPK1 TRIP12 TUBB3 UBL4A VPS36 WAPL

Column: ABR-13-34_Suppl1.pdf-161-SMG1P5
Genes (40): ADO CCDC47 DNAJC5 EMG1 EPS8L1 FTH1 GIPC1 GRIN3A KHSRP KIAA2013 KLHL18 MARVELD2 MIEF1 MPDU1 MPV17L2 MSLN NRBP1 P4HA2 PDP2 PGAP2 RAB14 RASGEF1A RIOX1 RNASET2 RNF145 RPA2 SEMA4G SIRPA SNX30 SOWAHB STEAP1 STMP1 TMEM217 TYW2 UAP1L1 UBL5 VMO1 XPO4 YBX2 ZNF443

Column: ABR-13-34_Suppl1.pdf-162-CNNM4
Genes (41): ABCB8 AKR1A1 B3GNT3 BTBD10 C1orf226 CCDC134 COL22A1 CORO1B CWC15 FFAR2 GALNT3 GET3 GPR85 GSTO2 IL9R ITPR3 KIF9 LRRC40 LSM3 NAT1 NMT1 ORC3 PFKFB3 PPP4R3A PRMT2IP REEP6 RINL SACK1G SAMD10 SIRPB1 TGFA THNSL1 TMC5 UBE2F UFSP1 ULK4 UQCC5 VNN1 XPNPEP3 XRN1 ZNF823

Column: ABR-13-34_Suppl1.pdf-163-SDF2
Genes (37): ADAM9 ATP13A1 ATP6V0D2 BNIP5 CLPTM1L CMTM7 DSP ERV3-1 FDX1 FKBPL GM2A IFFO2 ITGAE MDH2 METAP2 MRPL57 NELFE NF1 PI4K2B PPRC1 RAB3GAP2 RAI14 RBM10 RNF26 RPUSD4 SCFD1 SHLD3 SPATS2 STAMBP SUMF2 TATDN2 TENT4A TMEM167A TMEM63A TRAPPC4 VAPB ZNF672

Column: ABR-13-34_Suppl1.pdf-164-SNORA24
Genes (38): ACTG1 ACTMAP ARMC7 BAIAP2L1 CARHSP1 CEP57 CNOT3 DCST1 DSC2 EPHA1 FASTKD2 GPR137B GTF2A1 GTPBP3 HES6 IPO5 ITGA3 KHDC4 KLHL7 LILRA6 LNX2 MCCC2 MED13 NECTIN4 NHSL3 PITRM1 RBM41 REXO5 RFT1 SEMA7A SNAPC4 SWI5 TNIP1 VAMP8 YY2 ZNF511 ZNF544 ZSCAN16

Column: ABR-13-34_Suppl1.pdf-165-SPDYE3
Genes (39): ARF6 ASL BET1 BLOC1S3 C2CD4D CALML4 CCDC117 CRLS1 EFNB1 EIF2AK2 FAM117B FKTN FPR3 GCC2 GPRIN3 GPX2 HAUS7 IFNLR1 KPNA4 PGAM1 PGCKA1 PHKG1 PHLDA1 PLXNC1 PRODH PYCR2 RAP1GDS1 SMUG1 STAP2 TAF8 TBC1D30 TMED10 TNFRSF18 USP9X XYLB ZC3H18 ZNF440 ZNF460 ZNF668

Column: ABR-13-34_Suppl1.pdf-166-LMTK3
Genes (36): ABHD1 ACHE ANKRD27 ARF3 CCNC CDR2L CERS6 CTSL CUL3 DYNLT2 DZANK1 EXPH5 FXYD3 GPN3 ICAM1 ISOC2 KDM5B MLX NDUFV2 NOB1 NOL7 NOL8 NSL1 OSBP2 RALBP1 SAP130 SLC43A3 SMPDL3B STRN4 SYMPK TIGD4 VEZT WDR89 XRCC6 XXYLT1 ZMIZ2

Column: ABR-13-34_Suppl1.pdf-167-PPP4R1
Genes (37): ABRAXAS2 ADK ANO9 BIRC2 CCHCR1 CD70 CHDH CHMP1A CHRAC1 CLUH CMAS COMMD2 EXOSC1 GCNT3 HNF4G HOXB8 KIAA1549 KLF16 KMT5C LAPTM5 MCAT MFAP1 MGAM2 MRPL27 MTHFS POSTN PPP2CA PTPA RNF17 SAE1 SEPTIN11 SERPINE1 TUT7 UBE3C VHL ZC3HC1 ZKSCAN5

Column: ABR-13-34_Suppl1.pdf-168-SLCO4A1
Genes (37): AMPD2 ARID2 CDR2 CIAO2B CMTR2 DDA1 DERA DERL2 DESI1 FAM174C FBXO46 FTSJ3 GNG10 HDHD3 HS3ST1 LAMTOR1 LCP2 MAPKAPK5 MGAT4B MPZL1 MUC4 NDUFAB1 OXSR1 PGAM4 PPP1R14D PSME1 RBM27 RPF1 SEC24D SSU72 TAF13 TIMP1 TNNI1 TSPAN3 ZCCHC10 ZNF587 ZNF707

Column: ABR-13-34_Suppl1.pdf-169-SAMD1
Genes (39): AFDN APOO C8G CAAP1 CDKN2B CHMP4C DNAJC14 GALNT4 GNA13 GRSF1 H4C15 HMOX1 ICA1 LILRB3 LMLN NEK5 NOTUM NPIPB9 PANK1 PDF PDXDC1 PPP6R1 RBMX RELL2 RPP21 S100A14 SEC22B SLC35F5 SMU1 SQOR STARD3 TELO2 TNFRSF11A TTC4 UQCC1 USP5 XDH ZDHHC6 ZGPAT

Column: ABR-13-34_Suppl1.pdf-170-SMCO4
Genes (44): A1CF ADAMTS14 AP3M2 API5 DAP DECR2 DHRS13 DNAH3 DNAJC17 E2F4 ELOB EXOC6 FAM133B FMR1 GNG5 HEXB ITGAX KATNA1 LACC1 LAP3 MED10 MRPL21 NAB1 NDUFB3 NPL OCLN PAK6 POT1 PRKCZ PTGS2 SCCPDH SDC4 SMC5 SMPD2 SRGAP2 TCIRG1 TFAM TM2D2 TMEM50A TMF1 TMPRSS3 ZNF143 ZNF485 ZNF669

Column: ABR-13-34_Suppl1.pdf-171-TSNAX
Genes (36): AKIRIN2 ASB3 ATP6V0C BCAT1 CAMSAP3 CSPP1 FBL FHIP1A FIBP FSD2 GDPGP1 GPR107 GPR158 GPR176 GUSB IDE ISG15 MALT1 MAP3K21 NPM1 NR5A2 PCMT1 PCYT2 PELI1 PIH1D2 PILRA PLEKHA1 PRDM10 RND3 SMAGP SPOUT1 SS18 TMEM97 TRMT10A USH1C WDR38

Column: ABR-13-34_Suppl1.pdf-172-SULF1
Genes (42): AGPAT5 AP1M2 ATP5MJ CARD10 CDC73 CDH17 COX6B1 CRB3 EPS8L3 ERMP1 FDFT1 GFPT1 GOLT1A GPR157 GTF2H4 HAL HAUS5 HGS IGSF6 KCNJ14 LASP1 LGR4 MAPKAPK2 MCIDAS NOMO2 OGFOD1 PAXX PRPS2 RCOR2 REST SH2D3A STAC3 STAU2 TC2N TMEM139 TMEM150A TMEM74B TMTC4 TRIM16 TRMT112 URI1 ZNF789

Column: ABR-13-34_Suppl1.pdf-173-YIPF2
Genes (35): AASDHPPT ADAMTSL5 AIFM2 ALG10 ANKS4B BMP1 BRD9 BSPRY C1orf159 DCPS FCAR KIF5B KRAS LYPD5 MED1 MMADHC NKD2 NOCT ONECUT2 OSBPL10 PARN PCID2 PLS1 PRR15L RAB1A RPS6KA1 RSL1D1 SNF8 SURF2 SYTL3 TM4SF1 TMEM79 URB1 WARS1 ZC3H8

Column: ABR-13-34_Suppl1.pdf-174-SIPA1L3
Genes (39): AGPAT3 ATP10B ATP5F1C ATPSCKMT B3GALT9 BRAP CASP8 CCDC93 CD300E CD68 CDX2 DEDD2 DNAJC22 FTL H4C14 IFITM10 IGF2R KDF1 LLGL2 METTL27 METTL6 MXRA5 NEMP2 NFATC2IP NKAPD1 NME7 PARP12 POLR3D PRRG2 PTPN3 RSPH9 SYAP1 THUMPD2 TMEM186 TMEM81 TNFAIP6 TSPAN6 XRCC4 ZDHHC23

Column: ABR-13-34_Suppl1.pdf-175-SLC43A2
Genes (39): AGPAT2 ANXA3 B4GALT4 BCL10 BIK C8orf33 CA14 CCN4 CCRL2 CHPF2 CPNE3 DGKH FDXR GCA GRPEL1 HMGCR IFNGR2 KIFC3 MAB21L4 MYBBP1A PARS2 PDPN POF1B RAB20 RARRES1 RNGTT RTN3 S100A6 SBK1 SCAND1 SLC17A9 SLC31A2 TBC1D23 TCF3 TMEM160 TMEM179 UQCC2 WDR72 ZNF770

Column: ABR-13-34_Suppl1.pdf-176-BMP2K
Genes (37): ABHD16A ACTR3C ASCL2 ASGR1 ATG16L1 B4GALT7 BLOC1S2 BRAT1 CERS2 CHRM4 COX6A1 DDR1 DENND1B EFL1 EIF2S3B EZR FAM120A FBXW9 NAIF1 NANS NAPRT NDUFA9 OTULINL PARP9 PIGM PPM1H RNF213 RSPRY1 SAYSD1 SLC35C1 SLC36A1 SMIM15 SPDYE1 TMPRSS13 TPRN TRRAP XPNPEP1

Column: ABR-13-34_Suppl1.pdf-177-SETDB1
Genes (37): ARID3A BLCAP C19orf33 C3orf38 COG6 DTD2 DTX4 GALC HLA-A IQCB1 LAMTOR5 LARS2 LILRA5 LILRB4 MRPS22 NARS1 OAS1 PCNX3 PLP2 PPP3R1 PRAG1 PSMB6 RABEPK RHCE RIN1 RNF8 SFTA2 SPCS2 STRN TLCD3A TMEM123 TP53 TRIM26 UBA2 WARS2 WDR36 WTAP

Column: ABR-13-34_Suppl1.pdf-178-ARF5
Genes (37): C12orf75 C19orf47 CCDC78 CMTM1 EED EIF2S3 ELMOD2 GRINA H2AC6 IL1B IREB2 LBR LRRC58 MIPEP MVK MYO5B NIPBL P3H1 PAGR1 PCK2 PGM3 PHF23 PIERCE1 PKP2 PLA2G15 PLK2 PUS7L RRP7A SEC11A SH3KBP1 SIGLEC9 SLC38A9 SLC61A1 SP140L TDO2 TIMM17B TNFAIP3

Column: ABR-13-34_Suppl1.pdf-179-MXD1
Genes (36): ALG14 ARL11 ARMC1 ATF5 CATSPERB CMSS1 DNAJC5B FAP GPD2 HK3 IFNAR2 IL2RA KLHL11 KRTCAP3 LAMP1 MMP7 NFKB2 NHSL1 NOL4L P4HB PFKFB2 PMEPA1 PRKAA1 PUS3 RBM14 RMDN3 RTF2 SCYL2 SHTN1 SLC25A44 TASP1 TNFAIP1 TUBGCP3 VAMP7 WWC1 ZNF232

Column: ABR-13-34_Suppl1.pdf-180-TREM2
Genes (39): ARFGEF1 ASPHD1 ATF6 CALU CCL4 CNIH1 CNOT2 DNAH14 EHF ERVK3-1 GMEB2 GPRC5D GTF3A HBS1L HELB IL24 KLHL8 LEPROTL1 LIMK2 LLPH LRRC8E MMAA PABPC3 PHTF1 PIBF1 PLCB3 PSMG2 PUS10 RSPH1 S100A9 SEC24A SH3BP1 SH3GL1 SMN1 STX3 SYNGR2 TFPT TLR2 VASP

Column: ABR-13-34_Suppl1.pdf-181-GLB1
Genes (38): ADAMTS2 AMPD3 ANAPC11 APEX1 APH1A ARHGEF38 ARRDC1 ASB7 BLTP3A BNIP1 C9orf40 CCDC24 CD86 CNKSR1 COL12A1 DND1 DNTTIP2 FKBP15 FNBP1L FRK GNB2 GRHL2 HACD2 IMPA1 MUC12 NIPSNAP1 PRR15 RAB11FIP1 RBM17 SEPHS1 SLC27A2 SLC6A14 SNRNP48 TACO1 TIMM13 TRIM31 URM1 ZNF107

Column: ABR-13-34_Suppl1.pdf-182-NAA10
Genes (39): ANP32A CACNA1D CCL18 CHAC2 CLEC7A CSKMT DCTN5 ERBB2 FKBP3 FUS HAGHL HNRNPH2 HSBP1L1 LY75 METTL26 MTG1 MTRF1 MYOM3 NAGA NCAPH2 NSMF NUP50 PDE12 PFN1 RAMAC RAVER1 RBM45 RHBDF2 RHEB SBNO2 SEC13 SFPQ SS18L2 TGFBI TMEM102 TP53I11 WNT3 ZNF138 ZNF469

Column: ABR-13-34_Suppl1.pdf-183-ANXA13
Genes (40): AGO2 AP5B1 CARM1 CASP10 CCER2 CCL3L3 CGN DAXX EPHB2 EPPK1 EPS8L2 FAAH2 FAM149B1 FKBP10 HLCS IDO1 IL1RN KDELR3 KRT19 MANEAL MGAT4A MRPL32 MRPS18A MSR1 PGAP6 PLEKHG6 PLPP2 POLR3E PPP1R8 PTPRU SERPINB5 SFT2D1 SUMO1 SYS1 TARBP1 UBALD2 UXS1 VPS41 WDR45B ZNF799

Column: ABR-13-34_Suppl1.pdf-184-HMGXB4
Genes (40): ADCK5 ATP5F1E C11orf24 CXCL11 DCAF1 DHCR24 DLAT DNAJC3 ESRP1 FAM111A FKBP4 FNDC3B GCC1 HEATR5A HSBP1 HTATIP2 IL18 IQCE LAGE3 LDAH LNPK MGAT2 NOP14 NUS1 PAPSS2 PCDHB8 PIGO POR PRRG1 RAD51B RASSF7 SEC61A1 SLC35F6 TAF12 THUMPD3 TMED3 TMEM201 TMEM250 ZNF774 ZNF92

Column: ABR-13-34_Suppl1.pdf-185-CHMP4B
Genes (44): ABHD3 ACOT4 ACSL4 CENPS CFAP43 CFB CNOT10 CSNK1G2 CTSS DKK2 FAM222B FOXD2 GALK1 GSK3B GSKIP HAPLN3 IDH3A IER5L IL22RA1 ITPRIPL2 MAGT1 MEST MIEN1 MORN2 MTMR11 NSUN4 OGFR PABIR2 PDE6D RABL6 SERINC5 SLC2A5 SLX4 SPA17 SPINT1 SUB1 TAF9 THADA TMC6 TMEM39A TMOD3 TSLIG3A WDR90 ZNF622
